Gene lists read by software from the paper's tables and supplementary files (Rummagene). Names were converted to human gene symbols, whatever the organism studied; row order is not kept.

Genes (29): PDCD10, SST, SERPINI2, SOX2, MTRES1, PIK3CA, ADIPOQ, RBPJ, ABCC5, ABCF3, TPRG1, RTP2, VWA5B2, SPATA16, ZMAT3, USP13, MFN1, ALKBH7, POPDC1, CLPP, TBC1D19, PPP1R2, SIGLEC14, HTR3D, NKX2-6, OSTN, HACE1, STIM2, YEATS2
Column: v1.xml-TABLE_2-Gene

Paper: PMC5555588
